Paper: PMC12753427
Gene lists read by software from the paper's tables and supplementary files (Rummagene). Names were converted to human gene symbols, whatever the organism studied; row order is not kept.

Column: Table5.xlsx-Sheet1-Predispose_genes_snvs_indels
Genes (30): FN1, NTRK1, FUS, PTPN11, WT1, BRCA2, NFATC2, ATRX, ITGA9, FHIT, LRPPRC, RUNX1, FAT2, AHCTF1, KMT2D, PCSK7, IL6ST, NCOA4, NCOR2, NTRK2, BAZ2B, CSNK2A1, PRPF8, EIF4G1, IKBKB, BPTF, RASGRP1, FGFR4, ACVR1B, ERBB2

Column: Table7.xlsx-Sheet1-Driver_mutation
Genes (23): TLR4, TRIO, NEB, HUWE1, MAP1B, NSD1, EWSR1, MN1, CCDC6, TP53, PATZ1, CACNA1D, SMYD4, APC, EPHA3, SPEG, NRAS, GRIN3A, GATA3, KEAP1, BCL9, ATRX, ZFHX3

Column: Table8.xlsx-Significantly_Mutated_Genes-Significantly_mutated_genes
Genes (14): GBF1, WDR20, VSTM1, LIM2, SMYD4, CCDC6, TP53, SIRPB1, XKR6, AHNAK2, AR, DSCAML1, ATAD3A, AKT3
